Paper: PMC12189910
Source: Rummagene, which extracts columns of genes from supplementary tables. Genes are given as human symbols even where the study used another organism, and not in the table's order.

Column: animals-15-01712.nxml-Table_1-Gene
Genes (8): GAPDH, IL10, IL4, IL6, ITGB3, ITGB5, LIF, VEGFA
